Source: Rummagene, which extracts columns of genes from supplementary tables. Genes are given as human symbols even where the study used another organism, and not in the table's order.

Genes (7): FTH1, TFRC, SLC7A11, GPX4, ACSL4, SLC40A1, NOX4
Column: 210_2022_Article_2243.nxml--Gene
Caption: PCR (Applied Biosystems). The specific primers used in these evaluations are listed in Table **1**  Primer sequence for RT-qPCRxCTTFR1FTH1FPN1GPX4ACSL4NOX4β-actin

Paper: PMC9276585
